Gene lists read by software from the paper's tables and supplementary files (Rummagene). Names were converted to human gene symbols, whatever the organism studied; row order is not kept.

Genes (10): AKAP13, NCOR1, PTPN13, CALM1, BAG1, CASP6, GTF2H3, PARP1, MAP3K5, TCEA1
Column: ncomms5074.nxml--Unnamed_0
Caption: testing of case enrichment for CNV defects across 1,000 random gene networks (Fig. 3, **Table 4**)  Most significant individual gene interaction networks ranked by permutation testingAKAP13BAG1CALM1CASP6GTF2H3MAP3K5NCOR1PARP1PTPN13TCEA1

Paper: PMC4059929
